Gene lists read by software from the paper's tables and supplementary files (Rummagene). Names were converted to human gene symbols, whatever the organism studied; row order is not kept.

Genes (5): ESRRG, RARG, PPARG, PPARA, NR1H4
Column: 10822_2026_936_MOESM2_ESM.xlsx-Binding-site_RMSD-Receptor

Paper: PMC13541830
